Gene lists read by software from the paper's tables and supplementary files (Rummagene). Names were converted to human gene symbols, whatever the organism studied; row order is not kept.

Genes (91): ABL1, APC, APEX1, ARHGAP24, ATM, ATR, ATRIP, ATRX, BABAM1, BAP1, BARD1, BLM, BRCA1, BRCA2, BRIP1, CHEK1, DMC1, ERCC2, ERCC4, ERCC5, EXO1, FANCA, FANCB, FANCC, FANCD2, FANCF, FANCG, FANCM, FEN1, H2AX, ING2, KAT5, LIG1, LIG3, LIG4, MBD4, MCM2, MCM3, MCM4, MCM5, MCM6, MCM7, MCM8, MDC1, MLH1, MLH3, MPG, MRE11, MSH2, MSH3, MSH5, MSH6, MUTYH, NEIL1, NEIL2, NTHL1, PARP1, PARP2, PARP3, PLK1, PMS1, PMS2, POLH, POLI, RAD17, RAD18, RAD50, RAD51, RAD51C, RAD54B, RBL1, REV1, RNF168, RNF8, RPA1, SMC1A, TCEAL1, TIMELESS, TIPIN, TOPBP1, UBE2B, UIMC1, UNG, USP21, USP3, USP7, WRN, XPC, XRCC1, XRCC3, XRCC5
Column: oncotarget-08-64918-s003.xlsx-Sheet1-Unnamed_0; oncotarget-08-64918-s002.xlsx-Sheet1-Protein
Caption: visualized by fluorography. We identified 121 peptides that were methylated by SET7 (Figure 1A, **Supplementary Table 2**)

Paper: PMC5630301
